Source: Rummagene, which extracts columns of genes from supplementary tables. Genes are given as human symbols even where the study used another organism, and not in the table's order.

Genes (6): CDK2, CDK9, FLT3, IRAK1, JAK1, JAK3
Column: ao6c08777_si_001.pdf-24-Protein; ao6c08777_si_001.pdf-32-Unnamed_0; ao6c08777_si_001.pdf-33-Unnamed_0

Genes (8): CDK2, CDK9, FLT3, IRAK1, JAK1, JAK2, JAK3, NQO2
Column: ao6c08777_si_001.pdf-25-Protein_Target; ao6c08777_si_001.pdf-27-Protein_Target; ao6c08777_si_001.pdf-31-Protein_Target; ao6c08777_si_001.pdf-34-Unnamed_0; ao6c08777_si_001.pdf-35-Unnamed_0

Genes (9): CDK1, CDK2, CDK3, CDK5, CDK7, CDK9, FLT3, JAK1, JAK2
Column: ao6c08777_si_001.pdf-26-Zotiraciclib

Paper: PMC13786361
